Paper: PMC12131655
Source: Rummagene, which extracts columns of genes from supplementary tables. Genes are given as human symbols even where the study used another organism, and not in the table's order.

Column: 12917_2025_Article_4848.nxml-Table_1-Gene_name
Genes (8): C3, C4BPA, CFB, C4A, MAP2K6, GAPDH, PKM, LDHA
